Paper: PMC12483303
Gene lists read by software from the paper's tables and supplementary files (Rummagene). Names were converted to human gene symbols, whatever the organism studied; row order is not kept.

Column: BMRI-2025-4421336.nxml-Table_1-Primer
Genes (6): BIRC3, BIRC5, CASP8, CASP9, GAPDH, PARP1
